Source: Rummagene, which extracts columns of genes from supplementary tables. Genes are given as human symbols even where the study used another organism, and not in the table's order.

Genes (362): RPS15A, FABP5, RMP64, SRRM1, RRP12, RPS17, MKI67, NDUFA9, PLOD3, MVP, DHX15, FXR1, PHB1, KPRP, MYH10, GNAI2, SRSF2, UBTF, DDX1, RPS11, EBNA1BP2, SRRM2, TMOD3, RRP1B, ATP5F1B, RPA2, SART1, TRA2B, RPS12, PRP4K, RPL7, RBM15, ACTBL2, IMMT, FIP1L1, KPLCE, SNRPD2, ATXN2L, RPS4X, SF3B2, ZNF512, DDX31, RPL17, RPS6, TRIO, HERC2, DNAJC11, CTSD, RPS2, ARG1, COL1A1, DDX24, NAT10, RPSA, ADAR, BCLAF1, RSL1D1, DDX41, RRS1, CHTOP, MYO19, H4C1, KHSRP, PRPF40A, CDSN, DBN1, EZHIP, VDAC2, BAG2, PLOD1, RCL1, MATR3, MYO6, RPL9, RPS9, SNRNP70, DDX56, ZNF157, RBM39, DSP, EIF2AK2, PRRC2A, YLPM1, RPS19, HNRNPF, U2SURP, ALYREF, RPL23A, PABPC4, EMD, CTNNA1, MTCH2, RPL6, TUBB8, RRP7A, SRSF1, ATXN2, CWC22, PPP1CC, MYH14, MYBBP1A, RBM14, DDX5, RPS24, RPS16, SMC1A, RPL27, SPTBN1, HSPB1, HNRNPUL1, RACGAP1, FTSJ3, LYZ, ZC3H18, CHCHD3, RTCB, SLC25A4, THRAP3, HNRNPA3, PTBP1, RPL13, DPM1, EIF6, RPS5, COL12A1, SRSF5, SRSF3, S100A14, LAMC2, ERLIN1, RPA3, TUBB6, ZNF326, IK, SLTM, RPL18, MRPL43, S100A9, DDX18, CEBPZ, CAV1, TXN, HNRNPH3, NONO, XRN2, DDX6, CGN, AIFM1, CASP14, PRR11, NOP56, HNRNPH1, BANF1, RPS8, KIF23, WTAP, RPL3, APOOL, AHNAK, SRSF7, HNRNPH2, RPL11, ATAD3A, NUMA1, PRKRA, BOP1, RPL4, DDX54, RPL8, PNN, RTRAF, RPL14, RANBP2, BUD13, EFTUD2, DHX30, HNRNPM, MPRIP, MTPAP, FBL, EWSR1, ZRANB2, ATAD3B, BLMH, CKAP4, ARL6IP4, SQSTM1, GNL2, RPL23, SMC3, POP1, STAU2, TAF15, TGM2, HS2ST1, SLC25A5, CTNND1, TOMM20, RPL31, HIGD1A, EIF4G1, GPATCH4, PRDX2, PDCD11, PABPC1, SF3B5, DDX17, SRSF6, IQGAP1, USP42, MYO1B, RPL19, FUS, TUBB, SLC25A3, RBM17, PIP, CAPZA1, DSC1, COPA, RMDN3, CORO1C, SAMM50, RBM27, MAP7D1, CPSF1, S100A8, CHERP, LAMB3, LAS1L, RNPS1, MYO1C, RPS14, DNAJC13, DDX50, CAT, CSNK1A1, SFPQ, VIM, SSBP1, RRBP1, RPA1, DDX21, HSPA8, JUP, SF1, SLC25A1, PRDX1, TWNK, PPP1CA, LMNA, LGALS7, HACD3, PPIG, RPS3A, MYL9, NOM1, SPATS2L, HNRNPL, HNRNPK, PHB2, NOP2, KHDRBS1, SEC13, NOL6, RPS18, HNRNPDL, DDX47, LACTB, HSPD1, GNL3, HBA1, DNAJA3, SNU13, NPM1, MISP, NOP58, CLTC, RPS10, SYNPO, KRT6B, RPL27A, MSH6, PKP4, SAFB, G3BP1, NOLC1, GNB1, PRPF6, COIL, FLNA, SON, ANXA1, CAPRIN1, HSPA5, GAPDH, ECM1, SYCE1, CHD1, DHX9, PCM1, MYH9, FLNC, EEF1D, HNRNPA2B1, RPL10, HNRNPU, SLC25A6, ANXA11, CTNNB1, CEP131, CLU, SPTAN1, RPL24, CHMP4B, GNB2, AZGP1, MRPL41, FN1, ACTB, BMS1, RPS20, TGM3, CHCHD6, HSPA9, DDX28, PCBP1, COLGALT1, RPL7A, KRT2, ACTG1, DCD, RPS21, AATF, TUBA1C, SEC16A, PLEC, DSG1, ERH, RFC1, STAU1, SNRPA, SNRPD1, DDX10, SCAF1, FMR1, RPS13, NOL10, EDC4, MTX2, HNRNPR, PGAM5, TMPO, DHX33, SNRNP200, TUFM, RPS3, FXR2, PRPF8, PSPC1, MYO5A, PPP1CB
Column: supp_RA119.011638_156724_1_supp_443964_q2gngf.xlsx-2_Mass_spec_RLBs_raw_data-Gene_names
Caption: Supporting Information

Genes (187): HNRNPA2B1, SSBP1, HNRNPM, ZNF512, ARL6IP4, POLDIP3, HNRNPK, LAMC2, GNAI2, PPP1CC, ATAD3A, SAMM50, HSPD1, MAP7D1, HS2ST1, SQSTM1, SEC13, CAPRIN1, HSPB1, MATR3, RPS12, SEC16A, DDX54, SFPQ, PRRC2A, TGM2, RPL24, PRPF6, XTBD1, COIL, FXR1, MYO6, DHX15, COL12A1, KHDRBS1, FUS, MYO1C, TUBB, RPL18, IMMT, PHB1, HSPA9, ANXA2, PGAM5, RPS11, RTCB, HSPA5, RPL19, RPS4X, TWNK, RBM39, PSPC1, FN1, CTNNB1, TUBB4B, RPS2, RPS20, DDX3X, NOLC1, SNRNP200, MYH9, RRP12, NOL6, NUMA1, DHX30, TAF15, DHX9, BAG2, CHMP4B, TMPO, KIF23, RRBP1, RACGAP1, H4C1, SNRPD1, RPS5, GPATCH4, HERC2, CHERP, PLEC, NPM1, ADAR, ATAD3B, RPL23, CKAP4, RPS18, RPS3, VIM, EDC4, NOL10, ERLIN1, RRP7A, H3C1, CHCHD6, TUBA1C, SMC1A, NOP56, BCLAF1, RPS8, RPS3A, CHCHD3, BMS1, RPL3, HNRNPUL1, PRP4K, DDX1, CTNNA1, MYO19, DNAJC13, ANXA1, SF1, HNRNPU, HNRNPDL, RPS14, RPS6, RPL4, PABPC1, HSPA8, SRRM2, RBMX, NONO, MYO1B, HNRNPA3, FXR2, SNRPA, AATF, MTX2, RPSA, PRR11, RMDN3, SLTM, EBNA1BP2, RPS27L, MKI67, FTSJ3, FBL, TUBA1B, RPL8, PDCD11, DDX17, RPS17, ACTA1, ACTB, PCM1, FLNA, CEP131, HNRNPF, NOP58, EIF4G1, DHX33, HNRNPL, DDX47, UBTF, LAMB3, DDX5, FMR1, LACTB, HNRNPA1, RANBP2, NGDN, DDX21, SLC25A5, RFC1, HNRNPH1, DBN1, LMNA, MVP, RBM15, RPL27A, VDAC2, RRS1, CLTC, RRP1B, MYO5A, H2BC15, MYH10, RBM14, DDX50, G3BP1, PRPF40A, UQCRH, PLOD3, AHNAK, RPL6, CTNND1, DDX10, CHTOP
Column: supp_RA119.011638_156724_1_supp_443964_q2gngf.xlsx-3_Proteins_in_RLBs-Gene_names
Caption: Supporting Information

Genes (406): NONO, RGPD3, ATXN2, FUS, CLIC4, CNBP, ANXA1, RACK1, CIP2A, KIF23, UBAP2L, CBX1, WDR62, FLNB, TUBB3, MAP4, LEMD3, LSM14A, RBMS2, DNAJA1, SNRPF, SAMD4A, RPS6KA3, PGAM5, SEC24C, MCM4, NXF1, RHOA, EIF4B, CNN3, FXR1, AKAP9, SPATS2L, H1-0, EIF3J, EIF3M, U2AF1, EIF4G2, ZC3H7B, FASTK, TPM1, STIP1, CBFB, SYNCRIP, LARP4, CSTF1, TXN, EIF3L, HSPD1, EDC4, SFPQ, DAZAP1, POLR2B, EIF2A, DSTN, PUM2, GSPT1, GFPT1, APEX1, MFAP1, PALLD, H2AZ2, HNRNPA1, DKC1, DDX19A, YBX3, EIF3E, MAGEA4, EIF3D, USP5, YTHDF3, PCBP2, TMOD3, NUP205, TNRC6B, PDLIM5, HSP90AA1, PHLDB2, MCM5, PURB, SIPA1L1, CTNNA2, MAPK8, MBNL1, PHB2, ITGB1, CARHSP1, PPP1R18, PPP1R10, KPNA1, RTCB, FXR2, YARS1, RNH1, DTX3L, ACTBL2, RBM42, TDRD3, RC3H1, TCEA1, YTHDF2, PFN1, APOBEC3G, KLC1, NUP98, DST, METAP1, TRIP6, EIF4G1, ATXN2L, ZFP36, MACF1, YWHAB, DHX30, CASC3, CCT3, LUZP1, TNKS, PAK4, CDK1, RBM26, EWSR1, H1-10, FAM120A, RBMS1, ARPC1B, G3BP2, SORBS3, IGF2BP3, TUBA1C, DPYSL3, ELAVL4, GRB7, SMARCA1, NOSIP, EIF4H, NOP58, RFC4, TSLIG3A, HNRNPA3, YBX1, HELZ2, CALR3, LARP1, DDX50, PRKCA, VASP, CDC73, ATP5F1A, MKI67, STAU2, TUBB8, EIF3H, CORO1B, PSMD2, EIF3B, RBPMS, CCDC9B, UBAP2, TPM2, EIF2AK1, CHORDC1, SAFB2, MOV10, EPPK1, YES1, PFN2, FSCN1, S100A9, IK, STAT1, CIRBP, PARP12, PKP3, ACTR1A, G3BP1, LPP, EIF3G, SMC4, MAGED2, NSUN2, NTMT1, HSPA9, HNRNPUL1, MAP4K4, PTK2, TCP1, RACGAP1, PFDN4, KPNB1, CAP1, IGF2BP1, TSC1, SERBP1, HSPB1, PRRC2C, RAD21, SRI, LSM14B, RFC3, ACTR1B, DYRK3, SRP9, PARG, DCD, MAGOHB, AGO2, MEX3A, PDLIM4, EIF2S2, MCM7, UPF1, EIF3K, PPIP5K1, PCNA, DCP1A, ROCK1, LMNA, VCP, SMN1, EIF3F, DCTN1, DNAJC8, CPSF7, IPO7, EIF2AK2, SYCP3, TRIM56, IPO8, BRF1, TUFM, HNRNPK, ANXA7, PRDX1, CFL1, SRSF4, TNPO2, PRMT5, DPYSL2, FMR1, ZC3H7A, NUFIP2, KHDRBS3, SPECC1L, PXDNL, LIN28A, CIT, CAPZA2, TRIM25, PURA, MAGED1, CELF1, HMGB3, PRMT1, CAPRIN1, TIAL1, HNRNPA2B1, MSH6, YWHAH, MYO6, ALDH18A1, HMGN1, MAEL, DZIP1, IGF2BP2, EIF3I, MEX3C, SRSF1, RTRAF, DYNC1H1, CPSF6, ELAVL2, PAWR, PRDX6, TIA1, PUM1, HSPA4, PDLIM1, SYNE1, EIF4E, CPSF3, SMU1, PDCD6IP, ZC3H14, UBA1, FUBP3, TARDBP, PRKRA, FBL, TUBA3C, DDX47, ANXA6, PPME1, STAU1, HNRNPAB, FTSJ3, PQBP1, ADAR, CNOT12, BAG3, CHCHD3, ZC3HAV1, CENPB, KPNA6, SRSF3, S100A7A, TRAF2, TNPO1, HNRNPH2, DHX36, EIF4A1, ANP32E, SRRT, KPNA2, SUGP2, STRAP, MTHFD1, DDX21, TRIM21, YWHAQ, RAB1A, CSE1L, HMGA1, CTTNBP2NL, EIF2S1, DYNLL2, DSP, ATAD3A, SNTB2, RBFOX1, DERA, LSM3, HELZ, RANBP1, PPP2R1A, CHP1, TERT, YTHDF1, DDX3X, CDK2, CPEB1, RBBP4, BANF1, PDS5B, LUC7L, XRN1, FNDC3B, NEXN, HABP4, CNOT1, PELO, SUN1, ELAVL1, UBL4A, ETF1, CCT6A, SFN, CTNND1, SMG1, PYCR1, RIGI, PABPC4, TOMM34, CRYAB, ZNF638, KANK2, TPT1, DDX1, RBM12B, EIF3A, SORBS1, KHSRP, CSDE1, RCC1, CDC5L, MAPRE1, PRRC2A, DDX6, TAF15, SND1, OGFOD1, TUBA4A, USP10, FHL1, NUDC, LBR, KHDRBS1, PTBP3, GNB2, RSL1D1, TRDMT1, CCAR1, OGG1, PKP2, BRAT1, MSI2, RCC2, CALML5, MEX3B, PTGES3, CWC22, ATAD2, RNF214, DISC1, MSI1, PABPC1
Column: supp_RA119.011638_156724_1_supp_443964_q2gngf.xlsx-4_Proteins_in_SA_SG_proteome-Gene_names
Caption: Supporting Information

Genes (43): ATAD3A, CHCHD3, HNRNPA2B1, NONO, PRRC2A, CAPRIN1, FUS, RACGAP1, PGAM5, HNRNPUL1, EDC4, PABPC1, HNRNPA3, ADAR, MYO6, G3BP1, HNRNPA1, DDX21, FXR2, FMR1, MKI67, SFPQ, HNRNPK, HSPB1, DDX3X, ANXA1, FTSJ3, DHX30, KIF23, EIF4G1, HSPA9, TUBA1C, LMNA, HSPD1, KHDRBS1, FBL, DDX47, DDX1, NOP58, CTNND1, DDX50, FXR1, TAF15
Column: supp_RA119.011638_156724_1_supp_443964_q2gngf.xlsx-5_RLB_overlap_with_SA-SGs-Gene_names
Caption: Supporting Information

Genes (144): PRP4K, DDX5, LACTB, RPSA, HNRNPH1, SF1, RBMX, MAP7D1, SEC16A, PLEC, NPM1, CHERP, RPL18, RRP12, UBTF, RPS14, DHX9, RPS27L, GNAI2, BCLAF1, RPL8, VIM, CLTC, RPL19, COIL, RPS20, RPL3, SLTM, RPL23, PCM1, PHB1, AATF, RPS17, PLOD3, RPS5, PPP1CC, HNRNPM, ZNF512, SMC1A, ERLIN1, TUBB4B, RPS8, LAMB3, PSPC1, FN1, AHNAK, NGDN, RRS1, MATR3, RPS2, MYO19, HSPA8, LAMC2, SRRM2, EBNA1BP2, RPL6, DBN1, FLNA, DHX15, GPATCH4, XTBD1, BMS1, CEP131, MTX2, RRP1B, MYH9, HS2ST1, PDCD11, ATAD3B, H3C1, SSBP1, RANBP2, SQSTM1, MVP, VDAC2, TUBA1B, MYO1B, DDX54, NOP56, COL12A1, RPS6, RPS3A, TWNK, CHMP4B, SNRPA, MYO1C, RPL27A, MYO5A, RRP7A, RPL24, DDX10, ARL6IP4, RPS12, PRPF6, ACTB, POLDIP3, HERC2, TGM2, BAG2, IMMT, NOL10, TUBB, HNRNPDL, RMDN3, DHX33, RBM15, RBM14, CHTOP, PRPF40A, RFC1, CTNNB1, HSPA5, UQCRH, NOL6, CHCHD6, H4C1, SNRNP200, RTCB, SAMM50, CKAP4, HNRNPL, H2BC15, ACTA1, CTNNA1, DNAJC13, RPS11, RRBP1, SNRPD1, RPL4, HNRNPF, SEC13, HNRNPU, DDX17, MYH10, PRR11, NOLC1, ANXA2, RPS18, RPS4X, RBM39, NUMA1, RPS3, SLC25A5, TMPO
Column: supp_RA119.011638_156724_1_supp_443964_q2gngf.xlsx-6_RLB_proteins_not_in_SA-SGs-Gene_names
Caption: Supporting Information

Paper: PMC7008361
